Gene lists read by software from the paper's tables and supplementary files (Rummagene). Names were converted to human gene symbols, whatever the organism studied; row order is not kept.

Genes (111): AK5, AP3B1, AP3B2, AP3D1, AP3M2, ARHGEF2, ARMC8, ARRB1, CAMK1D, CAMKV, CCDC6, CDS2, CLASP2, CLIP2, CMAS, CNRIP1, COL18A1, CSDE1, DDX1, DHX15, DYNC1LI1, DYNC1LI2, EFTUD2, ELAVL2, EPS15L1, FAM162A, FAM81A, FBL, G3BP2, GLS, GNL1, GOT1, GRIA2, GRIPAP1, GTF2I, HSD17B10, HSD17B12, HSPA4L, HUWE1, IQSEC1, KCNAB2, KIF21A, KIF5C, LANCL2, LIN7A, MACF1, MAPK8IP3, MAPT, MYEF2, NAP1L5, NCAM2, NOP56, NOP58, NRXN1, NUMA1, OGT, PALS2, PDE1B, PDIA4, PHF24, PHYHIPL, PIN1, PIP4K2B, PPP1CA, PPP1CB, PPP1CC, PPP2R2A, PRKCG, PRKDC, PSD3, PSMC1, PSMC2, PSMC3, PSMC4, PSMC5, PSMC6, PSMD1, PSMD11, PSMD12, PSMD13, PSMD14, PSMD2, PSMD3, PSMD4, PSMD6, PSMD8, RBM39, RCN2, RNPS1, RPS26, RPS27A, RTRAF, RUFY3, SFXN5, SH3GL3, SLC12A5, SLC1A4, SNRNP200, SNRPB, SNU13, SQSTM1, SRSF1, SSBP1, TNPO2, TRA2B, TRIM28, TXNDC5, UBC, UBR4, VARS1, WDR26
Column: 401_2024_2744_MOESM2_ESM.xlsx-Online_Resource_2-Unnamed_2

Paper: PMC11108952
